Paper: PMC7847654
Gene lists read by software from the paper's tables and supplementary files (Rummagene). Names were converted to human gene symbols, whatever the organism studied; row order is not kept.

Column: jcav12p1343s2.xlsx-Sheet1-Table_S2_Top_200_coexpressed_genes_of_IGFBP7_in_cbioportal_database
Caption: Supplementary tables  Click here for additional data file
Genes (194): A2M, ACTA2, ADGRA2, AEBP1, AOC3, ARHGEF25, ASPN, BGN, BHLHE22, BHMT2, BNC2, BOC, C1QTNF2, C1R, C1S, CALD1, CAVIN1, CCDC80, CD34, CDH11, CDO1, CLEC11A, CLEC14A, CLIP3, CNRIP1, COL14A1, COL6A2, COL8A1, COPZ2, COX7A1, CPXM2, CRYAB, CYGB, CYYR1, DACT3, DCLK2, DCN, DIPK2B, DKK3, DOK5, DPYSL3, EBF1, ECM2, ECSCR, EDNRA, EFEMP1, EFEMP2, EFHD1, ELN, EMCN, EMILIN1, ERG, FAM124B, FBLN5, FBXL7, FERMT2, FGF14, FGF7, FGFR1, FHL1, FKBP7, FLRT2, FOXS1, FRZB, FSTL1, FXYD6, GGT5, GJA4, GLI1, GLT8D2, GNG11, GPBAR1, GPR162, GSTM5, GUCY1A1, GUCY1B1, GYPC, HEYL, HIC1, HSPA12B, HSPB2, HSPB6, IFFO1, IGFBP6, INMT, IRAG1, ISLR, JAM2, JAM3, KCNA5, KCNE4, KCNJ8, KCNMB1, LAMA4, LAYN, LDB2, LGI4, LHFPL6, LIMS2, LMOD1, LOC728392, LRCH2, LRRC32, LRRN4CL, LUM, MAP1A, MAP3K12, MAP6, MAPK10, MEF2C, MEIS3, MEOX2, MFAP4, MFRP, MGP, MMRN2, MOXD1, MRGPRF, MSRB3, MXRA8, MYL9, MYLK, NAP1L3, NDN, NREP, OGN, OLFML1, OLFML3, PABPC4L, PABPC5, PDE1A, PDLIM3, PECAM1, PKIG, PLAC9, PLEKHO1, PLN, PLPP1, PLPP7, PLXDC1, PODN, POPDC2, PRELP, PRKD1, PTGER3, PTGIR, RAMP2, RAMP3, RASL12, RCAN2, RECK, REM1, RFTN1, RGMA, RHOJ, RSPO3, RUNX1T1, S1PR3, SDC2, SEPTIN4, SERPINF1, SERPING1, SFRP4, SOD3, SOX17, SPARCL1, SSC5D, STON1, SYDE1, SYNC, TAGLN, TCEAL7, TCF21, TGFB1I1, THBS4, THY1, TIE1, TMEM119, TMEM204, TMEM47, TNFSF12, TNS1, TNS2, TSHZ3, TUBA1A, TWIST2, VEGFC, VIM, VSTM4, ZCCHC24, ZEB1, ZFPM2, ZNF135, ZNF423

Column: jcav12p1343.nxml--Gene_marker
Caption: correlation with gene markers of TAMs, DCs, Tregs, Th1, Th2 cells and neutrophils (Table **3**)  Correlation analysis between IGFBP7 mRNA expression and gene markers of immune cells in gastric cancerCCL2IL10CD206CD163VSIG4CSF1RFCGR2ANOS2IRF5PTGS2CD68ITGAXCD1CNRP1THBDFOXP3STAT5BTGFB1STAT4TBX21CD4TNFGATA3CXCR4CCR8STAT5AMPOITGAMCCR7CD16 (FCGR3A)CD32 (FCG2A)
Genes (29): CCL2, CCR7, CCR8, CD163, CD1C, CD4, CD68, CSF1R, CXCR4, FCGR2A, FOXP3, GATA3, IL10, IRF5, ITGAM, ITGAX, MPO, MRC1, NOS2, NRP1, PTGS2, STAT4, STAT5A, STAT5B, TBX21, TGFB1, THBD, TNF, VSIG4
